Paper: PMC3480893
Gene lists read by software from the paper's tables and supplementary files (Rummagene). Names were converted to human gene symbols, whatever the organism studied; row order is not kept.

Column: 1471-213X-12-21.pdf-16-Gene
Genes (14): LRP5 DVL3 DVL2 LEF1 CTNNB1 LRP6 APC TCF4 SOSTDC1 WNT7B FZD7 AXIN2 FZD4 WNT2

Column: 1471-213X-12-21.pdf-18-Gene; 1471-213X-12-21.nxml--Gene
Caption: In situ hybridization was performed as previously described [41]. The human cDNA vectors for WNT**2**  Primer sequences and amplicon sizes for PCR and in situ hybridizationWNT2WNT7BFZD7LRP6DVL2DVL3GSK-3βAPCAXIN2TCF4
Genes (9): FZD7 APC WNT7B TCF4 DVL2 DVL3 AXIN2 WNT2 LRP6
